Paper: PMC11971801
Gene lists read by software from the paper's tables and supplementary files (Rummagene). Names were converted to human gene symbols, whatever the organism studied; row order is not kept.

Column: 13041_2025_Article_1200.nxml-Table_2-Protein
Genes (6): HSPA9, LRPPRC, NDUFS1, NDUFS2, NDUFS3, SNCA

Column: 13041_2025_1200_MOESM1_ESM.xlsx-Table_S1-Table_S1_103_differentially_expressed_genes
Genes (103): AAAS, ACTB, ACTN1, ACTN2, ACTN3, ACTN4, ANP32E, ARMC6, ARNT, ATG5, ATXN10, BOP1, CAPZB, CD2AP, CHCHD3, CHD4, CNOT1, CNOT12, DBN1, DHX9, DSTN, EBLN2, EPAS1, FANCI, FLNA, FLNB, FLNC, GLUD1, GTF2I, GYS1, HNRNPA3, HNRNPH1, HNRNPH2, HNRNPH3, HNRNPM, HNRNPU, INF2, IPO4, IPO7, IQGAP1, LGALS13, LRPPRC, ME1, MRPS17, MYH1, MYH10, MYH11, MYH13, MYH14, MYH2, MYH3, MYH4, MYH6, MYH7, MYH7B, MYH8, MYH9, MYL6, MYL6B, NCKAP1, NDUFA10, NDUFA11, NDUFB10, NDUFB11, NDUFB6, NDUFC1, NDUFS1, NDUFS2, NIPBL, NLN, NSUN2, NUBPL, OXSM, PCBP1, PCBP2, PCBP3, PDLIM1, PML, PPIH, PPM1F, PRC1, PRDX1, RNH1, RPA1, RPN1, RRP1, RUFY1, SAFB, SAFB2, SAMM50, SART3, SCO2, SLC3A2, SLC7A11, SMPD4, SQSTM1, STRAP, TARDBP, TLN1, TLN2, TRIP6, UBASH3B, ZHX2

Column: 13041_2025_1200_MOESM1_ESM.xlsx-Table_S2-Table_S2_1399_oxidative_stress-related_genes
Genes (1333): A2M, AARS2, ABCA1, ABCB1, ABCC1, ABCC2, ABCC3, ABCC8, ABCD1, ABCG2, ABL1, ACACA, ACAD8, ACAD9, ACADL, ACADM, ACADS, ACADVL, ACE, ACE2, ACHE, ACO1, ACO2, ACOX1, ACOX2, ACP1, ACSL4, ACTA1, ACTB, ACTG1, ACTN2, ACTN4, ADA, ADAM10, ADAM17, ADAMTS13, ADCY10, ADCYAP1, ADH1A, ADH1C, ADH5, ADIPOQ, ADM, ADORA2A, ADPRS, ADRB1, ADRB2, ADRB3, ADSL, AGER, AGRN, AGT, AGTR1, AHR, AHSP, AIF1, AIFM1, AKAP9, AKR1A1, AKR1B1, AKT1, AKT2, ALAD, ALB, ALDH1A1, ALDH2, ALDH3A1, ALDH3A2, ALDH3B1, ALDH9A1, ALOX12, ALOX15, ALOX5, AMPD1, ANG, ANGPT1, ANGPT2, ANK2, ANXA11, ANXA2, ANXA5, AOC3, AOX1, APAF1, APC, APEX1, APOA1, APOB, APOE, APOH, APP, AQP1, AQP4, AR, AREG, ARG1, ARG2, ARNT, ASL, ASPA, ASS1, ATF2, ATF3, ATF4, ATF6, ATG5, ATM, ATP13A2, ATP2A2, ATP5F1A, ATP5PD, ATR, ATXN1, ATXN2, ATXN3, AURKA, AVP, B2M, BACE1, BACH1, BACH2, BAD, BAG3, BAK1, BAX, BBC3, BCHE, BCL2, BCL2A1, BCL2L1, BCL2L11, BCL6, BCR, BDKRB2, BDNF, BECN1, BGLAP, BIRC5, BLK, BLOC1S1, BLVRB, BMP2, BMP4, BMP6, BRAF, BRCA1, BRCA2, BRF2, BSG, BTD, C1QBP, C3, C4A, C4B, C5, C5AR1, C9orf72, CACNA1A, CACNA1C, CACNA1S, CACNA2D1, CACNB4, CALB1, CALB2, CALCA, CALM1, CALM2, CALM3, CALR, CAMK2G, CAMK4, CAMKK2, CAMP, CANX, CAPN2, CAPN3, CARS2, CASP1, CASP2, CASP3, CASP4, CASP7, CASP8, CASP9, CASQ2, CAT, CAV1, CAV3, CBS, CCK, CCL11, CCL2, CCL3, CCL4, CCL5, CCN2, CCNA2, CCNB1, CCND1, CCNF, CCR5, CCR6, CCR7, CCS, CD274, CD28, CD34, CD36, CD38, CD4, CD40, CD44, CD46, CD55, CD69, CD79A, CD80, CD86, CDC25C, CDC42, CDH1, CDH2, CDH5, CDK1, CDK2, CDK4, CDK5, CDK6, CDKN1A, CDKN1B, CDKN2A, CDKN2B, CDKN3, CEBPB, CFAP410, CFH, CFI, CFLAR, CFTR, CHAT, CHCHD10, CHCHD2, CHEK1, CHGA, CHKA, CHKB, CHMP2B, CHUK, CIITA, CLEC4A, CLIC1, CLU, CNR1, CNTF, COA8, COL2A1, COMT, COQ2, COX15, COX5A, COX6B1, CP, CPOX, CPQ, CPT1A, CPT1B, CPT2, CR1, CR2, CRAT, CREB1, CREBBP, CRH, CRHR1, CRP, CRYAA, CRYAB, CS, CSF1, CSF2, CSF3, CSK, CST3, CTLA4, CTNNB1, CTSB, CTSD, CTSG, CTTN, CUL1, CUL3, CX3CR1, CXCL1, CXCL10, CXCL12, CXCL16, CXCL2, CXCL8, CXCL9, CXCR1, CXCR3, CXCR4, CYB5A, CYB5R3, CYBA, CYBB, CYC1, CYCS, CYGB, CYP11A1, CYP11B2, CYP17A1, CYP19A1, CYP1A1, CYP1A2, CYP1B1, CYP20A1, CYP21A2, CYP27A1, CYP2A6, CYP2B6, CYP2C19, CYP2C8, CYP2C9, CYP2D6, CYP2E1, CYP3A4, CYP3A5, CYP4F2, DAO, DAPK1, DAXX, DBH, DCTN1, DDAH1, DDAH2, DDC, DDIT3, DECR1, DEPDC5, DES, DGKQ, DHCR24, DHFR, DIABLO, DLD, DLG4, DLST, DMD, DMPK, DNAH8, DNAJB1, DNAJC13, DNASE1, DNM1L, DNM2, DNMT1, DRD1, DRD2, DRD3, DRD4, DRD5, DSP, DSPP, DUOX1, DUSP1, DUSP19, DYNC1H1, DYNLL1, DYRK1A, DYSF, E2F1, ECE1, ECHS1, EDN1, EDNRA, EDNRB, EEF1A1, EEF2, EGF, EGFR, EGR1, EHHADH, EIF2AK1, EIF2AK2, EIF2AK3, EIF2AK4, EIF2B3, EIF2B4, EIF2S1, EIF4E, EIF4EBP1, EIF4G1, ELAC2, ELANE, ELAVL1, ELK1, ELN, ENC1, ENDOG, ENG, ENO1, ENO2, EP300, EPAS1, EPHA3, EPHA4, EPHX1, EPHX2, EPO, EPRS1, EPX, ERBB2, ERBB4, ERCC6, ERCC8, ERN1, ERO1A, ESR1, ESR2, ETFA, ETFB, ETFDH, ETS1, EZH2, F2, F3, F5, F8, FAAH, FABP1, FADD, FAM120A, FANCD2, FARS2, FAS, FASLG, FASN, FCGR2A, FCGR2B, FCGR3A, FCGR3B, FDXR, FECH, FGF1, FGF2, FGF7, FGFR1, FH, FIG4, FIS1, FKBP1B, FKBP5, FKRP, FLT1, FMO1, FMO2, FMO3, FMO4, FMR1, FN1, FOS, FOXJ1, FOXM1, FOXO1, FOXO3, FOXO4, FOXP3, FRZB, FTH1, FTL, FUS, FXN, FYN, G3BP1, G6PD, GAA, GAD1, GADD45A, GADD45B, GADD45G, GAL, GAP43, GAPDH, GBA1, GCDH, GCH1, GCLC, GCLM, GDF15, GDNF, GFAP, GFER, GFM1, GFM2, GGT1, GH1, GHRL, GIGYF2, GJA1, GLA, GLE1, GLO1, GLRX, GLRX2, GLS, GLS2, GLT8D1, GLUD1, GLUD2, GLUL, GNAS, GP1BA, GPT, GPX1, GPX2, GPX3, GPX4, GPX5, GPX7, GPX8, GRB2, GRIA1, GRIN1, GRIN2A, GRIN2B, GRM1, GRM5, GRN, GSK3B, GSN, GSR, GSS, GSTA1, GSTA2, GSTA4, GSTM1, GSTM2, GSTM3, GSTM4, GSTM5, GSTO1, GSTO2, GSTP1, GSTT1, GTPBP3, GYG1, GZMB, H2AC18, H2AX, H2BC21, H3C14, H6PD, HADH, HADHA, HADHB, HAMP, HAO1, HBA1, HBB, HBEGF, HBG2, HCRT, HDAC1, HDAC2, HDAC9, HERPUD1, HFE, HGF, HIF1A, HK1, HK2, HLA-A, HLA-B, HLA-DRA, HLA-DRB1, HMGB1, HMGCL, HMGCR, HMOX1, HMOX2, HNF1A, HNF4A, HNRNPA1, HP, HPRT1, HPSE, HPX, HRAS, HRH1, HRH2, HSD17B10, HSD17B4, HSF1, HSP90AA1, HSP90AB1, HSP90B1, HSPA14, HSPA1A, HSPA1B, HSPA4, HSPA5, HSPA6, HSPA8, HSPA9, HSPB1, HSPB2, HSPD1, HSPG2, HTR1A, HTR2A, HTR2C, HTR3A, HTRA2, HTT, HYOU1, IAPP, ICAM1, IDH1, IDH2, IDO1, IFNA1, IFNAR1, IFNB1, IFNG, IGF1, IGF1R, IGF2, IGF2BP1, IGF2BP2, IGF2R, IKBKB, IKBKG, IL10, IL11, IL12B, IL13, IL15, IL16, IL17A, IL18, IL1A, IL1B, IL1R1, IL1RAPL2, IL1RN, IL2, IL23A, IL2RA, IL2RB, IL3, IL33, IL4, IL5, IL6, IL6R, INS, INSR, IRAK1, IREB2, IRF1, IRF5, IRS1, ISCU, ISG15, ITGA2, ITGAL, ITGAM, ITGB1, ITGB2, ITGB3, ITIH4, ITPR1, JAK1, JAK2, JAZF1, JUN, JUNB, KCNE1, KCNE2, KCNH2, KCNJ2, KCNJ5, KCNMA1, KCNQ1, KCNT1, KDR, KEAP1, KIAA0319L, KIF1B, KIT, KL, KLF2, KLF4, KLRK1, KNG1, KRAS, KRIT1, KRT18, KRT8, LAMP1, LAMP2, LANCL1, LBR, LCAT, LCK, LCN2, LDLR, LEP, LGALS1, LGALS3, LIN28B, LMNA, LONP1, LOX, LPA, LPL, LPO, LRPPRC, LRRK2, LTA, LTF, LYN, LYRM4, MAOA, MAOB, MAP2, MAP2K1, MAP2K3, MAP2K4, MAP2K6, MAP2K7, MAP3K1, MAP3K11, MAP3K5, MAP3K7, MAPK1, MAPK10, MAPK11, MAPK12, MAPK13, MAPK14, MAPK3, MAPK7, MAPK8, MAPK8IP1, MAPK9, MAPKAPK2, MAPKAPK3, MAPKAPK5, MAPT, MATR3, MB, MBL2, MBP, MCL1, MCU, MDH1, MDH2, MDM2, MECOM, MECP2, MET, MFN2, MGMT, MGST1, MICB, MIF, MKI67, MLYCD, MMD, MME, MMP1, MMP13, MMP14, MMP2, MMP3, MMP7, MMP8, MMP9, MPO, MRAP, MRPL44, MRPS14, MRPS16, MRPS22, MRPS34, MSH2, MSN, MSR1, MSRA, MSRB1, MSRB2, MSRB3, MT-ATP6, MT-CO1, MT-CO2, MT-CO3, MT-CYB, MT-ND1, MT-ND2, MT-ND3, MT-ND4, MT-ND5, MT-ND6, MT3, MTA1, MTFMT, MTHFR, MTO1, MTOR, MTR, MTRFR, MTTP, MUC1, MUC5AC, MUTYH, MYC, MYD88, MYH6, MYH7, MYLK, MYO9A, NAGS, NAMPT, NAT2, NCAM1, NCF1, NCF2, NCF4, NDRG1, NDUFA1, NDUFA10, NDUFA12, NDUFA13, NDUFA6, NDUFA9, NDUFAF2, NDUFB8, NDUFB9, NDUFS1, NDUFS2, NDUFS3, NDUFS4, NDUFS6, NDUFS7, NDUFS8, NDUFV1, NDUFV2, NEDD8, NEFH, NEFL, NEIL1, NEK1, NES, NFE2L1, NFE2L2, NFKB1, NFKBIA, NFU1, NGB, NGF, NGFR, NLRP1, NLRP3, NME1, NOD2, NOL3, NOS1, NOS1AP, NOS2, NOS3, NOSIP, NOSTRIN, NOTCH1, NOX1, NOX4, NPM1, NPPA, NPPB, NPY, NQO1, NQO2, NR1H2, NR1H4, NR2C2, NR3C1, NR3C2, NR4A2, NRAS, NRF1, NRG1, NTF3, NTF4, NTHL1, NTRK1, NTRK2, NTS, NUDT1, ODC1, OGDH, OGG1, OLR1, OPA1, OPRD1, OPRM1, OPTN, OSER1, OSGIN1, OSGIN2, OSM, OTC, OXA1L, OXR1, OXSR1, OXT, OXTR, P4HB, PAH, PARK7, PARP1, PC, PCNA, PDCD1, PDE4A, PDE5A, PDGFB, PDGFRB, PDGFRL, PDHA1, PDIA2, PDIA3, PDK1, PDLIM4, PDYN, PECAM1, PENK, PEPD, PEX11B, PEX12, PEX5, PF4, PFKM, PFN1, PGAM5, PGD, PGK1, PHYH, PIGA, PIK3C2A, PIK3C3, PIK3CA, PIK3CB, PIK3CG, PIK3R1, PIK3R2, PINK1, PKD1, PKLR, PKM, PKP2, PLA2G2A, PLA2G4A, PLA2G6, PLA2G7, PLAT, PLAU, PLAUR, PLCB1, PLCG1, PLD1, PLG, PML, PNKP, PNPT1, POLG, POMC, PON1, PON2, PON3, POR, POU5F1, PPARA, PPARD, PPARG, PPARGC1A, PPIA, PPIF, PPIG, PPOX, PPP1R15A, PPP3CA, PPP5C, PRDM10, PRDX1, PRDX2, PRDX3, PRDX4, PRDX5, PRDX6, PRKAA1, PRKAA2, PRKAB1, PRKCA, PRKCB, PRKCD, PRKCG, PRKCZ, PRKD1, PRKD2, PRKG1, PRKN, PRL, PRNP, PRODH, PRPH, PSEN1, PSEN2, PSIP1, PTEN, PTGIS, PTGS1, PTGS2, PTK2, PTK2B, PTPA, PTPN1, PTPN11, PTPN22, PTPN3, PTPRC, PTS, PTX3, PVALB, PXN, PYCR1, PYCR2, PYGM, QDPR, RAB5A, RAC1, RAC2, RAD51, RAF1, RAG2, RARA, RB1, RBP4, RCAN1, RELA, REN, REST, RETN, RHOA, RHOD, RNASE3, RNF112, ROCK1, RORA, RPA1, RPS27A, RPS6KA5, RPS6KB1, RPTOR, RRM2B, RTN4, RUNX2, RXRA, RYR1, RYR2, RYR3, S100A8, S100A9, S100B, SCARA3, SCARB1, SCGB1A1, SCN2A, SCN4A, SCN4B, SCN5A, SCO1, SCO2, SCP2, SDC1, SDHA, SDHAF1, SDHAF2, SDHB, SDHC, SDHD, SELE, SELENOK, SELENON, SELENOP, SELENOT, SELL, SELP, SENP3, SERPINA1, SERPINA3, SERPINE1, SERPINF1, SERPINH1, SESN1, SESN2, SET, SETD2, SETX, SFTPB, SFTPD, SFXN4, SGCB, SGK1, SHC1, SIAH1, SIGMAR1, SIL1, SIRT1, SIRT2, SIRT3, SIRT6, SLC11A2, SLC17A5, SLC18A2, SLC18A3, SLC19A3, SLC1A1, SLC1A2, SLC1A3, SLC22A5, SLC25A1, SLC25A13, SLC25A20, SLC25A27, SLC25A3, SLC25A4, SLC2A1, SLC2A4, SLC40A1, SLC4A1, SLC5A7, SLC6A2, SLC6A3, SLC6A4, SLC7A1, SLC7A11, SLC8A1, SLPI, SMAD2, SMAD3, SMAD4, SMARCA4, SMPD1, SNAP25, SNCA, SNCAIP, SNCB, SNTA1, SOCS1, SOCS3, SOD1, SOD2, SOD3, SORCS2, SORD, SORL1, SOX2, SP1, SPARC, SPP1, SPR, SQSTM1, SRC, SREBF1, SRF, SRXN1, SST, STAT1, STAT3, STAT4, STIP1, STK11, STK24, STK25, STK39, STK4, STUB1, SULT1A3, SUMO1, SUMO2, SUOX, SYK, SYP, TAC1, TACO1, TACR1, TAF15, TALDO1, TARDBP, TARS2, TAT, TBK1, TBP, TCF7L2, TECRL, TEK, TERT, TF, TFAM, TFEB, TFRC, TGFA, TGFB1, TGFB2, TGFB3, TGFBR1, TGFBR2, TGM2, TH, THBD, THBS1, TIA1, TIMP1, TIMP2, TJP1, TLR2, TLR3, TLR4, TLR5, TLR6, TLR7, TLR8, TLR9, TMEM161A, TNF, TNFAIP3, TNFRSF10A, TNFRSF10B, TNFRSF11B, TNFRSF1A, TNFRSF1B, TNFSF10, TNFSF11, TNFSF4, TNIP1, TOP1, TOR1A, TP53, TP53INP1, TP73, TPH1, TPI1, TPK1, TPM1, TPO, TPPP3, TPT1, TRAF2, TRAP1, TRDN, TREM2, TREX1, TRIM21, TRMT10C, TRPA1, TRPM2, TRPV1, TRPV4, TSC1, TSC2, TSFM, TSPO, TTN, TTPA, TTR, TUBA1B, TUFM, TXN, TXN2, TXNIP, TXNRD1, TXNRD2, TYK2, TYMP, TYR, TYRP1, UBC, UBE2D2, UBE2L3, UBQLN1, UBQLN2, UBQLN4, UCHL1, UCN, UCN2, UCP1, UCP2, UCP3, UGT1A1, UNC13A, UNG, UTRN, VAPB, VARS2, VASP, VCAM1, VCL, VCP, VDAC1, VDR, VEGFA, VEGFC, VHL, VIM, VIP, VIPR1, VKORC1L1, VNN1, VPS13C, VTN, VWF, WRN, XBP1, XDH, XIAP, XRCC1, XRCC5, XRCC6, YAP1, YBX1, ZC3H12A, ZFAND1

Column: 13041_2025_1200_MOESM1_ESM.xlsx-Table_S3-Table_S3_Correlation_coefficient_between_genes; 13041_2025_1200_MOESM1_ESM.xlsx-Table_S4-Table_S4_The_biological_function_of_15_genes
Genes (15): ACO2, AKT1, CYCS, GLUD1, HSPA9, LRPPRC, MYH6, NDUFS1, NDUFS2, NDUFS3, SDHA, SNCA, TXN, VCP, VDAC1

Column: 13041_2025_1200_MOESM2_ESM.docx-0-SLC7A11
Genes (7): CYCS, LRPPRC, NDUFS1, NDUFS2, SLC7A11, SNCA, VDAC1
